Source: Rummagene, which extracts columns of genes from supplementary tables. Genes are given as human symbols even where the study used another organism, and not in the table's order.

Genes (2017): NISCH, GGACT, WDPCP, NAIP, ZNF212, CYTL1, JAKMIP1, MFAP2, SLC7A6, COL19A1, SMC2, FAM120B, TARBP1, ARNT2, APBA1, SYNM, CTSZ, ITPK1, BIRC6, CELSR1, SCN4A, SMARCA2, ZC3HC1, MAML3, NEK1, CTNND1, ABCA3, NARS1, FGFRL1, BUB1, OPRD1, UNC119B, SOST, ABLIM3, FAT4, SLC8A2, DRAM1, TAGAP, TMEM64, PYROXD1, FHIP2A, DEPDC5, LCLAT1, KIF22, RAPGEF4, TMEM266, VIM, PCDHB15, TMEM245, DYRK1A, RNF139, ZC3HAV1, INTS1, MOGS, WDFY1, CNTNAP4, NCKIPSD, OR6C70, MAP4K5, L1TD1, TATDN1, CASZ1, MCM3AP, ITPR2, PCDHA1, PTBP1, FCRL3, TUFT1, VAT1, IL17RB, JPH3, RAN, ACAP1, ABCC6, UBE2Q2, SOX30, SFI1, FANCM, OCRL, RAB42, ABTB2, FOXA2, SPTB, PPP4R3B, CAMSAP3, TDRD3, C2CD3, ENOSF1, ACOT12, ZNF292, OBSL1, NCKAP5L, IGSF9B, TRIM8, SEL1L, PTX4, GPR62, DDX60, MAN2B2, RGS6, PRCP, TMEM62, SPTBN4, GOLGB1, LPAR1, AGAP2, DACT3, PPM1K, GLTP, CCDC197, XRCC1, BTBD2, RBM6, RRP8, CFAP47, ERMARD, LNPEP, ZBTB40, GADD45G, DISC1, RLIG1, GIT2, ADARB2, NEURL1, CUZD1, GPC2, EDIL3, KCNK2, ACAN, NUDT4, USP28, TRIM28, FGF21, C2orf81, TMEM176B, B3GNT9, CACNA1B, CCDC158, DDX55, SCLY, IL16, PGF, PPP1R13L, DNASE1, MTSS2, RAB32, DSP, CAMTA1, SCYL3, TP53BP2, KLF4, MINAR1, KDM5A, MCOLN1, TMEM147, NOVA2, MGMT, LRP8, QSOX2, GALNT16, CFAP410, PALB2, C1RL, LVRN, PCDH19, SLC22A1, RRP1B, REXO4, SPG11, CACNA1F, NQO2, S100G, ZNF235, CSMD3, LEPROTL1, TIGD3, RNF167, WDR74, HOXB8, NTN1, CSPP1, CTLA4, KCNAB2, CEP131, CACNA1E, CCDC88A, MAFB, SARDH, MROH1, PRKAG1, PSMD7, IRAK1, VPS26B, SRCIN1, SYNJ2, KIF25, UPF2, HTRA3, POP4, PGLS, RABGAP1, PLCD3, CFTR, MTMR3, SLC43A2, SDK1, ANGEL2, RNF213, UGGT2, F10, BRAT1, KLC2, INA, IRF2BPL, TLR2, LRRIQ3, FYCO1, OR9A2, LRCH2, ZSWIM8, TEPSIN, SHANK3, TMEM131L, RERE, SYCP2, ADCY5, F3, NR5A1, BDP1, HSPA4, HOXC9, SOCS1, ADGRG1, GRIFIN, IDUA, CLIP4, TP53BP1, BCLAF1, TTC1, HELB, DDX60L, LRRC74A, SLC16A12, IBTK, H1-1, ATP6V1C2, TBC1D32, TICAM1, DCBLD1, UVRAG, CIMAP1B, PLIN1, DNAH6, TBC1D16, TNFRSF25, PPP1R26, PRUNE2, CCDC146, CIZ1, SEC23B, DOCK5, HERC3, MBLAC1, RASIP1, PTPRQ, CTDNEP1, MIPOL1, LCN9, HECTD3, FABP12, UBXN6, HMGB2, TNRC6C, SATB1, SNTB2, SUN1, UBTF, KCNK13, PLBD2, TRPC4AP, LRRC63, DCTN4, SERPINA10, KRT77, ANKRD13D, NAA25, IFNK, AQP3, RBM45, PODN, HSD17B14, EIF2D, QTGAL, ATP2A2, ST7L, CEP152, TMPRSS5, PCDH1, LTN1, CCDC82, BNC2, GALR2, ELSPBP1, TCIRG1, INSM2, RAG1, PDCD2, UBE3C, ARGFX, FOCAD, SLC15A4, SCG2, ANKMY1, PKP1, ISL1, ADAMDEC1, TPP1, AFAP1, RIMOC1, FOXA3, ANGPTL1, ERCC4, TMT1A, SKOR1, YIPF3, RPGRIP1L, MEFV, LIPT2, BTBD6, DLEC1, SH2D3A, ARPC5, LRWD1, INAVA, PLK3, MMS22L, RGMA, SLC66A2, TRPV6, SLC9A9, NRCAM, PCLO, OR6C6, HMX2, WDR72, CHRDL2, SIPA1, DOCK3, ZAP70, CPNE1, SLC15A3, SNX14, GAS2L1, KIAA1755, SPATA7, RUSC2, SCUBE1, STAC2, CCDC110, CTTN, BTBD19, ATF6B, FERRY3, ZNF512B, F7, NUMBL, KANK4, PLEKHG2, LBP, HAPSTR1, ADAM17, GOT1L1, NDRG4, P2RY1, LTA4H, CEP164, DNM1, SRRM4, VWA8, PVR, AMOT, SMTNL2, ZNF556, SCARF2, LSG1, RYR1, EIF2B5, SRD5A3, DBP, PLA2G4F, CTSC, ERGIC2, CASP12, DHX33, ERCC6L, POLR1C, ERCC6, GPATCH2L, SART1, E2F4, HEXB, EMC1, PYY, DNAJC10, TRIOBP, ZCCHC2, LMO1, RIN1, TRPC6, COA7, STT3B, NEFM, CCP110, DTX2, MCCC1, KIF19, UBXN2B, NR1H4, TTC21A, HTR1A, RELN, C1QL1, SMPD3, CLPX, CACNA1H, LRFN1, NIBAN3, LRIG3, CSNK1G2, DLAT, SAMD15, GOLGA5, WIF1, TCEA2, ZNF35, CLTB, KLHL4, AP3D1, CFAP73, SLC39A12, PTDSS2, PDLIM7, STRA8, STON2, ZNF598, ARHGAP30, GLIS2, FSCN2, ZNF503, HSPG2, CCHCR1, INTS4, OR51S1, EMILIN3, CTF1, NPC1L1, TMEM97, LRRTM1, PPTC7, EFL1, MOGAT2, ZNF281, FABP4, LRRC26, SEC24B, SCRIB, TMC6, DSTYK, FES, MEGF8, SPART, VIP, ALDH8A1, DRC11, TTC24, FBN2, MAPK4, UBR3, FGF16, BCL2L12, ARAP1, CA13, LRFN3, KLHL33, SCARB1, TAOK2, RPUSD3, NUDCD3, OR8B8, MBL2, DHX30, CACNA1A, KCNG1, ZP1, CC2D1A, COMP, RNFT2, THSD7A, TNFAIP2, NWD2, PLA2G6, LRRC8E, PRRC2A, ADAMTS16, TTLL10, STRIP2, CAPN1, GCM2, CCT8, DDX49, CDS1, HELLS, SACK1G, PLEKHB1, RAB11FIP1, CLPP, MYO3A, PRKD2, APOBEC1, NOC4L, EIF3G, NHERF2, SLC25A29, SHFL, RHBDD3, ELP2, ZMIZ2, LINS1, TBC1D19, RELCH, PRXL2B, THSD7B, CARTPT, ADD1, RPS10, OR4K2, GEMIN5, NEO1, AP3B2, FANCE, C1orf87, SLC10A1, TBC1D2, DUSP6, ANKAR, RAPSN, ZNF592, SLC6A3, ILDR1, EMC9, CLPTM1L, NSUN5, SEL1L2, PIEZO1, ZNF526, ETFA, SH3BP1, GPR137B, C1orf54, ABCG5, NUPR2, SYT7, TOR1AIP1, DDX51, COL16A1, LIPC, TEP1, FGF8, HEATR1, SLC67A2, CIB1, TATDN3, EPC2, TDRD12, C2orf68, CPM, PDE4C, MYOCD, PDE3B, CENPM, CHTF18, CLEC4F, ROPN1L, OR5V1, CACNA2D2, EPB41L2, RTCA, PPL, RCOR1, MEGF11, MEN1, FOXP3, ADAMTS3, EVPL, MATN1, SNED1, AP5M1, PEG10, SHANK2, PAX9, NRP1, PROP1, COG7, RABL6, PADI3, DSG2, DDX20, PBX2, KLHL14, ATP11C, AKAP17A, ARHGEF12, ADAMTS7, OGG1, PAAF1, MAP1A, FAT3, ZNF555, DHX58, PSPN, FER1L5, OR10T2, REP15, UACA, OLFM1, ZBTB32, TSR3, MLLT6, B3GNT6, PROM2, NTN5, APOBR, ORC3, FLT3, FSAF1, TRPC3, ABHD18, LRRC8B, SP6, HNRNPA3, DEF6, OTOL1, TBC1D1, PLA2G3, ASB7, CPD, AZI2, BMPR2, RNF216, NRAP, BLTP3B, RPS19, FGA, SLC38A10, DUOXA1, NLRP5, NSMCE3, RESF1, KEAP1, RUNDC3A, NLRC4, DMAC2L, DNAH1, FASTK, PARG, PABPC4, SLC9C2, DRC7, DCST1, FYB2, BCO1, MAST1, SYMPK, CWH43, WDR75, NPBWR1, NUTM1, GBX2, CCDC39, CFAP45, USP44, HYCC1, EFS, MRPS26, POLD2, FREM3, CGNL1, PER2, CKAP5, INPP5B, ZMYND15, DBN1, PCDHA3, HS3ST3A1, TASOR2, AMDHD1, C1orf198, MARK4, CAMSAP1, TSKS, HACD2, CHRM5, GPALPP1, NAIF1, PTGER2, TXNDC16, ITGA9, MMP9, RANBP2, ADPGK, RBM44, DPP7, UBQLN3, ENPP7, IL17RC, TMEM132D, HGFAC, SLC23A1, SERPINA5, MSC, TRIML2, PRSS36, HSPB9, ELP1, ACP3, PTPRO, ZNF23, UGCG, ADRM1, FRMD7, SPEN, WDR73, STAG3, COL6A3, SIAH2, OR6K2, CD44, SNTB1, FASTKD3, IFI35, MDN1, KLHDC9, ACAD11, STAMBPL1, PNMA8A, FGFR4, NAPRT, RPGRIP1, PGAP4, GPRIN1, FIRRM, FSCN1, MAP7D1, CHD5, SERPINA12, TMEM126A, COL7A1, SREBF1, MYCT1, MLH1, KY, TTC17, CCDC107, HAND2, DOCK6, GDF7, PHOX2B, TNR, ALPK3, ATP4A, KCP, FAM227A, C12orf56, MYH7B, GRK5, NBN, ADGRD2, DIAPH1, PRMT9, SEC23IP, NOTCH1, RTKN, ATM, NOA1, PCDH8, TLR1, MMEL1, DIAPH3, SGMS2, MAPK11, KLF9, IL12RB1, ZBBX, CHGB, ABCB10, GP2, ARIH1, NOS3, DLK1, PEDS1, EBNA1BP2, RPL10A, LRRC9, GPSM1, THEMIS, TMEM35B, MAGI1, C1QL3, EFEMP1, NETO1, ZNF575, HEYL, MRGPRF, PHKA2, ACSS3, HOXB5, SETD5, LENG9, TBC1D9, ABAT, TTC4, MMS19, DOP1A, MAPK8IP3, ABCA13, IFT57, HECW1, EHBP1, NAGPA, MDGA1, XRN1, STX12, PCDHB1, FLRT1, POFUT1, MYO15A, CRACDL, RASEF, MCOLN2, MORC2, MRPL28, CAMLG, RRBP1, BAX, CCDC89, AP5Z1, NUCLEOLIN, LMNB1, PRKCD, CENATAC, UMODL1, MX2, RBM10, PCED1B, WWP1, GRXCR2, HDAC6, KCNH3, FAM20A, MROH2B, PHC1, IRX2, PPM1H, ADAMTS17, TKTL2, DNAJC3, FRMD4A, HHIPL1, GALC, FAHD1, ELAVL3, FRMD3, NR4A3, PPP1R3A, TAFA3, MAGEE2, HOXC10, PLEKHH1, ZNF362, RAX, C1QTNF6, CNTD1, ACTL7A, MTHFSD, CDAN1, APCDD1L, NIPA1, TMEM17, CPT1C, TMPRSS6, PARPBP, VPS13A, ZSCAN23, ZNF385C, AGA, ZNF394, RSF1, C16orf78, GPR137C, LYPD3, SURF2, SLC13A1, DUSP8, COL18A1, TCOF1, ACOT4, VPS39, GAREM1, NUP160, GABRA3, NFRKB, DEUP1, EXT2, BCL3, WWTR1, PDX1, TMEM132A, B3GNT5, CNGA3, TEX9, SPMIP6, PREX2, SMAD3, DNAH8, NDC1, ZZEF1, CAND1, ZNF532, ARID5A, TPCN2, TSC1, CTH, FAAH, PREB, LAG3, MBD6, HERC6, PLD2, CLASRP, ESR1, ABCB7, RECQL, IL12A, CDH12, AUTS2, CYP26A1, MPG, ZNF219, PEAR1, ETNK2, ZNF341, CAMK2B, RSPH6A, NCOR1, ELAC2, GNAT3, TLN2, CSPG4, AIRE, TAC4, HHIPL2, KLHDC7A, CCDC40, RTN4RL2, PSMB11, LIPM, SLC5A7, ARSD, SUN3, NCF1, COL17A1, ENPP3, FAM184B, GRID2IP, SDK2, DNAJC30, KIF5A, ECHDC1, ASCC1, DHX8, KIAA1210, TDRD1, HDHD3, COQ6, TCAP, PRKCB, OR5AS1, PGBD2, SLC22A12, LLGL2, ITFG1, TSLIG1, HYI, AKAP8L, ABCC10, PDGFRL, DCTN5, GOLM2, TRAPPC11, SPATA2L, HNRNPU, HOXB2, CRHBP, MT-ND4L, MSANTD2, MAN1A2, BNC1, QTRT2, HSDL1, ZACN, AFAP1L1, TXNRD1, MXRA5, RIMBP2, FOXH1, ADCY10, SYTL2, PEX2, KCNS1, PLXNA2, KCNK6, FAT2, TTL, ANO2, LIMD1, SIX6, USP6NL, IFIH1, RIC8B, MPDU1, KCNS3, ARL4C, PYCR3, ASPM, KIAA1549, BRIP1, KLHL11, F5, SON, CAMK1G, LRRK1, F2, NEK5, HAGHL, ADAMTS10, AMFR, MTMR8, CD72, ADAMTS4, CHRNE, TNIP2, MT-ND6, CARD11, OTP, ATP2A3, GSE1, NEK8, KLHDC10, CCDC142, VPS13B, PPFIBP1, DICER1, KIF26B, ZNF496, HOXD13, NPAT, MIGA2, UTP25, MUC20, LPO, SYNCRIP, ZNF26, KHDRBS1, ABL2, NEK4, ZFYVE9, ODAD4, KDM4B, RFC4, PRXL2C, VPS13D, NUBP2, ACE, KLHL23, TANGO6, UBTD1, SNAP29, FLAD1, ZNF274, PCDHB7, TECPR1, GSX1, CAPN15, IGF2, PKD1L1, CA5A, CDH22, COL5A3, KIF26A, TMIGD2, ASAP3, ZWILCH, FAM171A1, FGF20, MYO1H, KNOP1, PAPLN, SERPINI1, CAV2, PANK2, B4GALNT4, CCDC148, NOD1, AFAP1L2, DNAH9, NPFFR2, EME2, TTC3, MPHOSPH9, MTCL2, ZNF385A, AGGF1, TLDC2, KIFC2, NEK11, FBXO28, SOX11, USP54, DOP1B, ITPRID1, CLPTM1, FAU, HIVEP1, KLHL42, SLC28A1, HLA-DQB2, MPDZ, SFTPA1, LONRF3, AEN, HIVEP3, SLC16A11, SAMHD1, MYO16, FBXO46, A2M, EHHADH, PPP2R5B, SLC38A1, ZNF804B, APBB1IP, GRIK3, ABCA8, DNAH5, GPI, VSIG4, RGS22, FBRS, DGAT1, NKG7, NAT10, F2RL2, SEC16B, HCRTR1, INTS9, ARAP3, FHDC1, C4orf17, TM2D3, PLA2R1, PKD1, PHRF1, ATP2B1, ALDH4A1, NTAN1, PTPRM, TRAF3IP2, AKNA, EFR3B, PLEC, APOB, SMCR8, NAGA, OR13D1, DDR1, KRT72, NPHS1, PCDH17, EMILIN2, ETHE1, NKAP, CDC25B, HGH1, SH2B2, LRRN1, HINT1, E2F2, SLC19A1, ZNF638, ATP6V0E1, XYLT1, UTRN, ARHGEF37, CPXCR1, PLVAP, SAMD4B, CACNA1I, NDUFAF5, PTPN3, RGSL1, ATOSA, DNAAF9, C10orf90, RIF1, IGSF10, FIZ1, COL4A2, NAA16, LRRC71, GRM6, MCOLN3, TSPAN3, TNRC6A, LRRN4, SHF, KIF21B, CSTF2, AOC2, TSGA10, YJEFN3, DIAPH2, MLH3, ESPL1, SLC25A45, TUBGCP3, RNF11, MPP1, SIGMAR1, RNPEP, PNLDC1, PRSS50, DSC1, MOXD1, OSGEPL1, MEOX2, SLITRK5, AGO2, ABCC1, SERPINA7, RPS6KA4, SOCS3, MDM4, R3HCC1, COG5, DEF8, SPEF1, GTPBP3, C6orf89, JMY, OTOG, WNT3A, THOP1, RAB8B, ITGAD, PHLDB3, SYCP1, UNC5B, CACNG4, SEPSECS, FIP1L1, MRPS9, KIAA1671, WNK2, MTG2, NPAS2, PENK, PLEKHG3, MAPT, EFHC2, SLC35A5, GTSF1L, ADCY7, LRRFIP2, GABRR3, SPNS2, MCF2L, TOP3A, TENM3, HDGFL1, TFAP4, VPS9D1, CHCHD3, SLC35B3, ZNF239, GCKR, SOX6, FSTL4, HUWE1, ZNF648, NAV1, TYSND1, TENT2, UBAP2, TCF25, KCNN1, DALRD3, CLASP1, SORBS3, NME8, CCDC54, SLC26A11, KIAA0319L, SLC12A2, NIBAN2, KIFC1, DVL1, CUL4A, RWDD3, ASPG, PLXNA3, ATF5, XPR1, PPP1R12C, TRADD, MED22, EGR4, PAX8, FLII, SRRM2, RIN3, NHERF1, KNDC1, GGT7, NFIX, FBRSL1, ODAD2, ROS1, TOP2A, TMEM125, IMPA2, CIC, HAGH, DRD5, PHYHD1, SEMA4F, SUPV3L1, ERI2, PPP2R1B, USP43, BAIAP3, FRRS1, MACF1, RNF169, CDON, ATP6V1G1, TROAP, NBEAL2, RTP2, EVC2, MIDEAS, PTPRZ1, RPUSD4, BOD1L1, EVC, CARNS1, HJURP, POLA1, TMC4, MIA3, EXOC8, CD83, MCAM, ZNF197, KMT2A, ENGASE, ENTPD2, SLC16A13, DKK3, FBXO10, SEMA4B, RNF10, SPPL2C, C1QTNF8, DFFB, FASTKD1, FAM185A, USP24, PLEKHA4, FLT4, NKX2-1, CDX2, CDCA2, ALPK1, TRMT44, DNAH7, IL18R1, TBC1D17, PPIG, HMCN1, TAF1C, NBAS, MMADHC, NEU2, NUFIP1, SLC4A3, INF2, KIAA2013, TNS1, IRAG1, ERBIN, ZBTB45, ZNF629, M1AP, GGA1, IFIT5, HAPLN2, VPS51, RIN2, DST, ADCYAP1, NXN, ROGDI, RALGAPA1, KIF13B, ART5, JAK3, TYR, OPLAH, DHTKD1, NR1I3, ITPRID2, KIF2C, TAS2R9, MROH2A, XRN2, VCPKMT, RNF123, SLTM, UBQLN1, TOR2A, ERMN, AMHR2, LRIT1, HIF1A, THAP4, OGN, NMT2, CHCHD1, FER1L6, ENDOD1, ITSN1, AGPS, ZNF474, GGA2, CNTROB, XRCC4, MANBA, SAC3D1, OR5K4, RAD18, MAST2, ABCF1, AP3B1, CIMIP4, FKBP7, PROSER3, POLM, DMXL2, MRPL44, USP27X, SPP2, ITGA2, LAMA5, CPZ, CCBE1, CDHR4, RNF145, RELB, PDE4A, HMGCLL1, SLC10A6, ANK2, ARL6IP6, DOHH, IGSF11, RIPPLY3, ANKRD42, PKD2, FBXL14, ZSWIM9, RSPH9, MAP10, ARID1A, TRANK1, KIF1A, ESPNL, CAPN2, HEPACAM, DEPDC1, SPTBN5, TJP3, ZPLD1, LDOC1, CCT2, RBCK1, MALSU1, CDR2L, HEATR5A, CNPPD1, GRM1, ETV4, OTC, TG, RFXAP, TACC2, HHLA1, PPM1M, RAPGEF1, LCN1, FMNL1, CAST, KLHL17, DBNL, RANBP3, KRABD3, RWDD2B, MIEF2, ABCG4, DSG3, JAKMIP3, EIF2AK2, HELZ, PRR14, ZNF75D, RAB33A, CLMN, MSH2, IARS2, KIF24, RUBCN, UTP4, NEDD9, TBCD, KCNJ5, PNPLA6, PPFIA2, MRTFB, MIMS2, RAI14, TRIM40, IL17C, RELT, ST3GAL6, RAB24, SH3TC1, NUP54, NRXN2, COL5A1, ZNF142, C2orf69, TNFRSF12A, ABHD5, EPS8L1, PRIMPOL, SYNE4, KCNH7, IPO4, FBLN2, COPA, CIAO2A, C22orf15, ZNF280D, HRC, YJU2B, PRSS16, DACT2, ENTHD1, RNF186, PLAC9, SLC1A5, TRAP1, PRKAB2, MN1, YJU2, UNC45A, AP1M1, FBXL16, AGMO, EPN3, RHOV, RCSD1, INS, DNAAF5, ASB16, LPAR3, DUSP2, DTX3L, ZBTB49, GJA3, ZNF483, SMAD6, DOK5, EN2, BNIP5, CDC7, SIRT2, AFF1, BRF2, P2RY14, SEMA5B, SPRED2, B4GALT6, CRYBA2, PTPN18, SMYD1, FAM131B, TNRC6B, SETD1B, ZNF366, IGFBP3, SYNE3, NES, LMO3, ASCL4, BRD2, RADIL, HTR7, ACO1, CCDC187, NAT9, IL10RA, ATR, ENPEP, LAMA4, TULP2, CUBN, MTCH2, GHRHR, PRELID1, C7, CDSN, DUOX1, SSBP4, CBFA2T2, ATP6V0D2, ZNF165, RCC1L, TECTA, SLC32A1, CYP2W1, EGF, CRB1, GLB1, ALS2, GPR108, NAP1L5, NOBOX, ABCA4, RAMP1, NT5DC1, CASS4, CAMKV, SPAG1, EPN2, SOX10, MON1B, GDPD4, TNN, GPR20, NUP210, USH1G, NINL, L1CAM, CDC20, MAP1S, BRDT, SPAG17, PTPN21, WNT9A, PRX, COL1A1, P4HTM, TCHP, ZCCHC4, EXPH5, ZNRF3, ARHGEF19, METRN, PDZD2, MICU3, HDGF, DPP4, PLAUR, WHRN, EXOC3L1, SYNE1, DHX15, MST1R, PRPF40A, GRIP1, RASSF1, NFE2L2, RHOQ, WFS1, FA2H, TRIM35, ZFYVE16, PDK2, ACACA, RBM26, ATP1A2, CLIP1, SFXN2, CENPK, TTBK2, ABO, RAPGEF5, SRSF5, MKNK2, TXNDC11, CMAS, PCM1, ABHD17A, DDX11, TMEM87A, OBSCN, CLDN15, TRAF5, SVEP1, MAP3K1, MYO5A, HOXA11, BCAN, ASIC4, IGSF3, RPS19BP1, JPH2, ADCK2, NABP1, PIK3C2G, ARHGAP22, RASAL1, KLB, GH1, LRRC2, VPS50, OR9G4, PCDHGC5, WDR46, HEPHL1, OCA2, STAT4, TNC, RASA1, TAAR2, YTHDF1, NCOA7, KLHL40, TSPAN18, FAM194C, LAMC1, MOCS3, SLC14A2, SLC30A4, BRCA2, MROH8, SYNRG, SELPLG, SPEM2, TBX4, APOL6, LAMB1, POMP, TEAD4, TOMM34, NT5DC2, PRR7, BTBD7, USPL1, KHDRBS3, ZBTB7B, FAM50B, ODR4, TXLNG, EPDR1, MMP13, AKAP8, TYK2, EMILIN1, CLYBL, UNC50, LUC7L3, SDC1, PTPN13, SEC16A, C17orf75, OSBP, CNPY1, AVPR1A, NRGN, OR5T2, AADACL2, OPRM1, OGFOD2, FAT1, FAM124B, ZBTB46, MED9, CDHR5, KRT75, GNS, FOXM1, UBQLNL, UGGT1, SLC10A4, GABRP, LPCAT3, MYO5C, SLC2A10, NKX2-5, GRIN3A, SLC26A5, DNAH10, ZYX, TRIM21, TADA2B, KIRREL1, GTPBP2, ABCC3, PARS2, MERTK, USP49, CHST4, SIGLEC15, RILP, DCLRE1A, CFAP91, IQGAP3, TTC21B, TNFRSF13B, KLK15, MAP3K4, CHRNA2, NYAP1, UHRF2, PTPRN, USH2A, REV1, SOX9, MED13, SIDT1, GTPBP1, RP1L1, PIK3C2A, TAS2R42, HOXD9, MT1X, ARMH4, RALGPS1, SHCBP1L, TFPT, NDUFB7, SNAPC4, RANBP9, PSMD3, ADAM33, MRTO4, COL28A1, TTC9, TBXT, ARHGAP26, KCNA7, HAPLN4, RTKN2, FBLN5, MLXIP, AURKC, CCM2L, IL40, MPL, DBH, PSEN2, NPC1, PSAT1, LMAN1, MYH15, MYCBP2, SPAG16, BAZ2B, IFIT1, CEBPZ, USP19, GDAP1L1, DHH, IZUMO2, CDH26, TNKS, HK2, HECTD1, TLN1, RTP3, NCOR2, NTN4, PAPOLG, ENDOG, POF1B, OLIG3, CCDC88C, CCDC138, FBLIM1, CEP57, URB1, ASTE1, ARSJ, ACTR5, RANBP17, SUCLG1, ATP8B3, BLOC1S5, SUGCT, FANCD2OS, ANGPTL6, SOWAHA, HYKK, ZNF229, LRRC28, PCNT, CYC1, UBE2M, DLGAP3, IPO9, IL18RAP, KCTD5, ALDH1L2, SNX18, KDM6B, GTF2H1, POGLUT1, CDC37, LTBP3, ZBED11, CD74, TMEM161B, BTNL2, EOMES, SIGIRR, IQCN, DPY19L3, COQ8A, ACACB, ATG2A, NEIL3, CNTLN, FITM1, EPHA5, ADAM19, ARHGAP18, TRPC1, MSH4, KAT2A, HS3ST6, NPFFR1, REM1, LRBA, PLCB3, CFAP65, TMEM130, PAXIP1, SRRM3, RNLS, CATSPERG, CHP2, SLC23A3, POMGNT1, NSF, COP1, PMS1, SIX5, ATP13A2, ARHGEF11, ABTB3, DYNC1H1, DOCK10, SLC60A1, LONP1, SLC34A1, SDS, CCDC191, CARD10, ZFHX4, GALK1, ESPN, HMCN2, ZNF746, GYS2, MRPS30, PIGR, SELP, CCDC112, NAB1, MYO1G, LTBP4, GHDC, BRIX1, TRIM33, MTR, IGSF5, HADH, FAM53B, CSPG5, MTRR, GPR151, CLIP2, FOXP4, HES3, UBA5, GRIN2B
Column: 41598_2019_53102_MOESM4_ESM.xlsx-MD-Gene
Caption: fibres in the JH exceeded that in TB by ~15%–20% (Fig. 5C, Supplemental Figure **S3**)  Supplemental file S3

Genes (1187): AIRE, SSH1, TBC1D8, ZNF648, EIF3G, GPATCH3, SNTB2, ADAMTS4, CCDC142, CAST, TMEM132A, CHTF18, NR4A3, LGI4, TRIM67, SLC14A2, ANKRD42, INF2, TRADD, MPDU1, RAB42, GPR20, PLA2G3, ERCC4, SPATA46, LRRC71, PKHD1L1, EMC1, FOXM1, ERCC6, USP43, GPALPP1, PDHA2, SEZ6, NUAK2, TP53BP2, CLYBL, OTOA, LIPE, DNAH3, KHDRBS1, DNAH6, PLEC, REV1, XRCC6, F2, GSTO2, ZNF551, BARD1, ADCY10, CTSZ, IMPA2, BRD2, PSAPL1, MYCT1, EVPL, CLSTN2, EDA, CEP97, ZFYVE16, GLTP, TPRN, RYR2, ACAN, KRT84, HECW1, IGSF11, NEK11, TNN, KIFC1, RCSD1, SRRM2, MUC20, RBM10, SYNE1, RPS6KB2, LTBP4, GLYATL3, LTA4H, RIPOR3, CLCN2, USP37, POLE, GJB3, CST9L, PEX2, NRXN2, KCNK2, STAC2, MAP7D3, LRRC30, GLI1, SH3TC1, BLTP3B, SYTL1, MRPS9, CACNA1B, SERPINA7, PARP14, RUSC2, LRCH4, KRT4, SFI1, MRE11, NECAB2, C11orf16, FBXO34, SAMHD1, SLAMF9, NFKBID, C22orf15, PCCA, OR5T2, NOM1, OPN1SW, CCDC88A, SLC16A13, C12orf56, ARID5A, ARMCX5, TMEM270, OR5V1, EDRF1, TIMELESS, MIEF2, TMEM126A, ADD1, LRSAM1, HGD, HLA-DQB2, SPG11, NPAS1, ACOT4, NUP188, ZNF212, AGMO, PLK1, CORIN, CA5A, HCRTR1, NOVA2, HMCN2, DLAT, TNS1, TLR10, PCLO, SEPSECS, SUN2, LAMB4, ZAN, TSKU, POLD2, FAM111A, BCHE, ODAD4, ANPEP, ZC3H14, GOLM1, GARIN1B, FAM120B, RNF216, MAPK11, PCARE, GRXCR2, MYO15A, ADARB2, ADCY7, ATP23, TMEM176A, RAG1, DSG3, GAA, STIL, ATF5, ATF6B, ERMARD, C1QTNF6, HK2, OR8J2, OR5AS1, FABP12, ADGRL1, USHBP1, LMO1, CD86, NUFIP1, FANCI, MFSD2A, MLH1, TAC4, C19orf44, HNRNPU, CDK5RAP2, KMT2A, CACNA2D2, ADGRG1, MIPOL1, F10, LRRC28, FAM184B, ARHGEF28, ITGB4, RET, F5, LRRC38, RNF213, DSC1, ZNF846, ARNT2, SLC5A5, DEPDC1, ZNF510, ODAD2, GUCY2D, SAC3D1, LRTM1, ZFP30, DNASE1, MRPS30, DNAH10, EOMES, CCDC187, GYS2, KLRK1, ZNRF3, ZNF684, ARHGAP18, LMO7, COL17A1, NES, XRCC2, ZNF394, LIPC, SMCR8, MTHFSD, ZNF226, DUOX1, EIF3A, SHKBP1, SHF, BSN, MYSM1, TEDC1, MDM4, PTCHD3, NAALADL2, PRR11, PTPRM, CCDC170, RPUSD4, STK36, LCN9, ZBBX, B3GNT5, ADGRA2, AZI2, RFTN1, CDSN, GPATCH2L, CCT8, HDDC2, RANBP3, GALNT15, ESPL1, TRMT44, ADAM19, TUBGCP3, CACNA1I, TBC1D1, RAPSN, LSR, TRIML2, CRYBA2, GPR137C, NCAN, SPAG16, HDHD3, MAP3K6, TRIM45, RNF186, SPATA7, CAPN9, BRCA1, CACNA1F, EIF4ENIF1, YJEFN3, RCOR1, RBM44, MKNK2, CCNL1, PIWIL2, MRNIP, PPP1R21, HIVEP1, OSBP, CD300LD, ANKRD49, PTPRF, PDE4B, ANKRD37, ASIC4, GPR62, LRRC8E, IL1RN, DBP, TTC21B, SLC1A5, COL4A4, GOT1L1, BEST4, DMGDH, UTP4, TICRR, DNAAF9, SLC12A5, RERE, IAPP, ZNF483, PRXL2B, ACOT12, MACF1, LOXL2, PTCHD1, PKP3, TRPV6, MDGA1, PMPCB, MYO18B, PODN, GIT2, IRAK3, OR2B2, IDUA, TMC5, SGMS2, OBSL1, CHD5, CCDC40, STXBP5L, KRT16, EXPH5, CLASRP, AOC1, PRSS36, RHBDD3, DNAJB7, DDX20, CCDC146, RNF123, SIDT1, CDC25B, KIAA1755, BEST3, TADA2B, SPAG17, ATP6V0D2, NIPBL, TMEM132D, DNAJC3, HSD17B14, NHS, MYL2, UGGT2, EPDR1, MT-ND4, ZCCHC2, RNPEP, NEK1, ZBTB46, MOGAT2, STMND1, UBQLN3, P3H1, CDCA2, ADGRV1, LRRTM1, FAU, SPEF2, TNRC6C, ATP5ME, CDCP1, SEC24B, IFT54, CEBPZ, CDH10, NSMCE3, BRCA2, HADH, EIF2D, XPR1, USH2A, SUGP2, ZNF404, PRADC1, BPI, GRWD1, HUWE1, SDS, OR7D2, PDZD2, NAT14, RUNDC3A, C10orf90, EPN2, AKAP8, OR4K5, ANKMY1, IFNK, CAPN8, FAT1, TRAF7, TMEM82, ITPRID1, ABCG1, MSANTD2, MCOLN1, PRELID1, DDR1, RIMOC1, SLC10A4, CFAP157, MYORG, TLR6, AKAP6, ALPK1, TAF1C, SFSWAP, NAGA, ALDH16A1, ZNF385C, RAB8B, FER1L6, SLC10A1, STAG3, ENGASE, ZNF624, WDR46, PPIL4, ZNF621, MBD6, PIK3C2G, OR9G4, DST, ZMIZ2, MMGT1, SCN4A, MEFV, PDE9A, NOTUM, ALPK3, ABL2, ZNF280D, OMA1, MXRA5, ANK1, MRI1, SNAP29, SRRM4, ADAM17, GJC1, GTSF1L, ZNF804B, PLVAP, SOX30, WWTR1, BNC2, CFAP65, TATDN3, WDR31, KLHDC10, NEIL3, PDE3B, SLC25A22, SARDH, GH1, PAXIP1, THSD7B, SFXN2, GARIN6, ATP13A2, LIMD1, IDH3B, TLR1, TNRC6B, UBQLNL, ADAM11, ENDOG, SEMA4F, CLIP4, ERGIC2, MROH8, PTPN21, ARHGEF19, METTL13, GRIK4, GALNT5, LPAR4, OR8D2, CTH, SYPL1, C2orf81, ASCL3, TTLL7, LAMC3, GASK1B, NAT9, HOXD9, SLC5A7, F7, PRKAG1, TASOR2, OSGIN1, GSE1, ADAMTS17, RFC1, RTP3, ADCY5, DGKZ, SLC26A2, ABCA12, ZNF268, CARD14, FBLN5, TRAF5, GPR143, KMT2E, HYKK, NAPSA, LRIT1, RUFY4, TXNRD1, HES2, GOLGA5, NAIF1, SEC23B, LRRC9, RAB20, PPP1R26, SCUBE2, SYDE2, EEF1A2, GRID2IP, MYO3A, LRRN4, PMPCA, DALRD3, MIIP, SNX18, TRPM2, TATDN1, LRFN3, FLT3, ZYX, EIF2AK3, KIAA1210, WDR27, TRPC1, NUP160, CNKSR3, IL17C, ASPRV1, HEATR5A, TEP1, CASZ1, RESP18, LLGL2, ZNF260, TXK, MAP3K19, FAT3, MTRR, SELP, PDE3A, AKIP1, TRIM33, RTKN, C1RL, CPT2, AP5M1, BMS1, SLC34A2, TRHDE, KAT2A, OAS3, CNTLN, LHPP, HRH2, SLC38A11, MEGF8, KDM5A, TECTA, SDK2, OR51B5, TEAD4, USP28, SIGLEC15, SLC16A4, SLTM, HHIPL2, YEATS2, SLC38A1, EXT2, SLC25A29, C2CD2, CRACDL, IQGAP2, LRP8, ART5, RASA1, ERI2, ETAA1, IL37, CASS4, CDAN1, SRRM3, APC, RIOK1, ZNF862, TBX2, TP53BP1, PPIG, EML5, TRPC5, TTYH2, RELN, DISC1, EFHC2, MAD2L1BP, FAAP100, AKAP12, ANKDD1A, KLHL42, PREB, SLC6A2, ENPEP, CEP164, TXLNG, UTP25, SLC67A1, MED9, TMEM97, COL28A1, PSEN2, OBSCN, LRRFIP2, SPRED2, SLC16A11, PLEKHA5, DVL1, BCAN, DMXL2, KRIT1, MAP1B, ARHGAP30, NRCAM, KDM6B, BOD1L1, ATP8B2, BRD1, CPM, SLC43A2, KIF24, TMCO4, CNGA3, NPC1L1, SGO1, MEOX2, POP4, DDX28, QSOX1, MMP15, KASH5, KDM4B, PALB2, POMT2, CLEC4F, MAMLD1, INHBE, NISCH, BIRC6, FBH1, TRIM40, LRRIQ3, ARSJ, LAMA5, EMILIN1, MMADHC, AGT, TENM3, TNR, MCOLN3, KRTAP24-1, INPP5B, CIMAP1B, EGF, NR1H4, LEP, MIGA2, ATP13A5, TNFRSF21, SLC22A1, CAPN7, MPG, SH3RF3, MST1R, MUC5AC, FAM185A, TBC1D17, DOCK6, FGF8, GJA9, KLB, C7, CAMK1G, FABP4, ZNF671, CPXCR1, FAM50B, TNFRSF13B, TBC1D9B, SCLY, NOTCH4, RABL6, SEC23IP, RANBP2, RAP2A, TMEM237, RAD51AP2, CHD4, PER2, PEX16, TANGO6, CIMIP4, TRPM8, NXPE4, SPTB, TRANK1, PPP1R15A, GPR119, MCCC1, PAPLN, SOX8, ZNF341, RILP, ILDR1, CENPI, ANGPTL1, TMEM81, KIF14, MERTK, FMN2, ST3GAL6, GCM2, INTS6L, CALHM1, ADAM18, TRIM28, MYH13, ANK2, PIWIL4, ATP10D, BUB1, FOCAD, DSG2, AADACL3, KCNJ5, EP400, ELL3, TCOF1, KNOP1, NYAP1, HEATR9, LRRCC1, MAPK9, RRP1B, RIPK3, HSPB3, CFAP47, INA, PPTC7, ORAI1, GLP2R, CALHM2, APOL6, ADCY6, LRBA, PLCH1, LNP1, FAM171A1, NEDD9, ADAMTS12, F2RL2, OR56B4, IL40, ABCA8, FYCO1, DFFB, CAPN15, KLHDC7A, TPCN2, SLC28A2, PPFIA2, FOXA3, VPS50, ERMN, MCEE, IPO4, FMO3, L1TD1, NOBOX, SART1, IRS1, TOR2A, FGF21, FSAF1, PLIN1, DBN1, FBXL16, CDH7, NETO1, NFE2L2, OR51B6, TBK1, ACE, GABRR3, ANKZF1, TRIOBP, SCUBE1, HIVEP3, PLAAT4, CSPG5, SYNM, SKA3, WDR75, TTC8, HHLA1, SYNJ2, GABRE, PPP1R12C, KLHL23, YARS2, IRF9, PDE4C, USP49, ACO1, EFCAB6, RTN4RL2, PRR14, TCTN2, SLC23A1, OR51I1, PRMT9, PPL, JCAD, PDGFRB, LRCH1, MECR, ADAMTS16, MRPL28, STARD7, HS3ST6, TMEM214, IWS1, XCR1, ITFG1, L1CAM, TUFT1, COL26A1, CFAP45, RASAL1, DNAH7, PCM1, GOLM2, CEMIP, VWA5A, DCTN4, FTO, UNC119B, ZNF461, C1orf54, WDR72, PSRC1, UMODL1, DDX54, GNAT3, GALK1, MTMR3, NAB1, SLC35B3, ANO2, SLC22A10, FAM131B, NDC1, KLHL33, NME8, ELSPBP1, MAP1S, WDFY1, PLIN3, DNAI7, YJU2B, NTRK1, NR5A1, HAUS5, PGBD2, LRWD1, KIF26B, GDF7, BAHCC1, TYW2, QTRT2, ATP2A3, NFE2L3, PITPNM2, LDOC1, ALS2, DSP, OR51S1, CAPN11, ZNF23, ARL4C, AFDN, SERPINF2, LBP, ITGA9, SPPL2C, ADAM33, CTSC, TTBK2, TMEM248, GBF1, DIAPH2, NBAS, MPHOSPH9, TREM1, FANCM, NRSN2, MMS22L, ZFP3, PCDHA3, NLRX1, HMCN1, HLCS, MEAK7, HAPLN2, MSH4, FAM194C, ELAC2, HEPHL1, PTPRO, TXNDC16, ADAMDEC1, EIF2AK1, CARTPT, CRHBP, B4GALNT4, ANKRD16, CWH43, EPHA5, CELSR3, ATM, HSPB9, ADAM28, CEP104, SUN3, NWD1, LARS2, FSCN1, RANBP9, PLEKHA4, VWA5B1, MIA3, FAM53B, HHEX, TOP2A, ZNF592, B3GNT9, CMTR2, FLT4, DDX60, CDX2, C2CD3, ZFYVE9, KIFC2, FASTKD3, BNC1, FBXL13, ZC3HAV1, CPB1, LEPROTL1, GALNT16, FAM20A, MESD, HDGF, DUOXA1, NBEA, GLYCTK, TSGA10, NTN4, ETV7, HTRA3, DHX37, WWP1, BMAL2, SNAPC4, KIAA1549, AFAP1L2, GTPBP3, RSPH6A, ZCCHC4, ENTHD1, UNC50, INTS9, HAUS3, POLR1C, MORC2, SGO2, PHOX2B, GPN2, OR2AT4, CASP14, GRIN2B, COL6A6, SFRP2, DACH1, OR9A2, VWA8, DHX30, LAMA4, PNMA8A, MAP3K11, VIT, PIGR, UNC5C, TOR3A, NRAP, SERPINA12, ZWILCH, A1BG, OR5K4, TTC24, TLDC2, TRAP1, HRC, OR56A3, PDCD11, AVPR1A, SUPV3L1, THOP1, ZDHHC1, COL6A3, OR10T2, MTCL2, PLPP5, COL7A1, FAM114A1, SRSF5, FIZ1, LRRIQ4, CCDC15, GUCA1C, CSPG4, ANKAR, MDN1, TSPAN18, TMEM266, IGFBP3, DNAH9, TACC2, PMS1, SDC1, TDP1, BTNL2, TRIM43, ARHGEF11, SMC1B, LRRN1, MOGS, IL1R1, SUMO4, HAGH, AFF2, CFAP73, UACA, SLC22A12, SEL1L2, ZNF165, BNIP5, AEN, TPP1, TRIM77, MMS19, ABCA13, FAT4, PITPNM3, CHRM5, ZNF239, WDR73, FA2H, PGM2L1, TBC1D9, RBM6, PLD2, DEPDC5, SLC9A9, PUS7, SAMD9L, APOB, PRX, LRRK1, IL36B, COMP, XIRP1, TDRD1, UNC5B, CAMTA1, SAMD15, MTHFD2L, USE1, ZBP1, ARHGAP20, GAREM1, CCDC89, FITM1, RNF169, CCDC125, SOCS1, MMEL1, PLXNA2, GPR160, ARAP2, SLC30A4, LRRC8B, SNAPC3, SLC26A11, POLM, SSTR3, TMEM106A, DHX58, TCAP, PNPLA6, NCOA7, PTX4, TTC1, OR52B6, TRPC3, OR56A1, ASPG, PTPN13, ITGA2B, CDHR4, MLPH, VIP, ZBTB40, SETD1B, NME6, PTPRQ, CCDC136, SCN7A, STAMBPL1, HAGHL, PVR, CASP12, AKNA, HTRA4, KCNG1, USP6NL, LRIG3, GPR151, EHBP1, ZSWIM9, PDHX, C12orf43, QTGAL, CTNND1, CAPRIN1, CHST4, MYO1G, KIF21B, ASPM, HDGFL1, SERPINI2, DNAH8, HINT1, MTG2, TAP1, SHANK3
Column: 41598_2019_53102_MOESM5_ESM.xlsx-MIssense_Mutation_Fixed-Unnamed_3
Caption: Supplemental file S4

Paper: PMC6853925 (part 7 of 8)
